Gene lists read by software from the paper's tables and supplementary files (Rummagene). Names were converted to human gene symbols, whatever the organism studied; row order is not kept.

Genes (7): ABCB11 ABCC2 ADRA1A CACNA1C HMGCR PTGS1 SLCO1B1
Column: v1.xml-Table_4-Target_Gene

Paper: PMC13816103
